Paper: PMC8097366
Gene lists read by software from the paper's tables and supplementary files (Rummagene). Names were converted to human gene symbols, whatever the organism studied; row order is not kept.

Column: ADVS-8-2004635-s003.xlsx-Sheet1-Name
Caption: Supporting Information  Click here for additional data file
Genes (20): ADORA1, CCL5, FOXC1, GREB1, IFI27, IFNL2, IL6, ISG15, KDM5C, MYC, NRIP1, OAS1, OASL, P2RY2, PGR, RNF223, SIAH2, STAT1, TFF1, ZMYND8
